Gene lists read by software from the paper's tables and supplementary files (Rummagene). Names were converted to human gene symbols, whatever the organism studied; row order is not kept.

Genes (94): KCNIP2, CARTPT, SAA2, UBE2E3, HOPX, PCDH8, CUX2, VSTM2A, FKBP1A, LRATD1, HS6ST3, CBLN4, ASS1, LIPE, HPCAL1, ADH1B, PLIN1, ZCCHC12, PPP3CA, LPL, CREG2, DPT, YWHAH, GPD1, CAMK1G, PSD, OLFM1, PRKCB, ITM2C, CBLN2, LAMP5, SNN, CACNG3, CAMK2A, HS6ST1, AK5, GYG2, ITPKA, HAPLN4, LEP, GPX3, CAMK2N1, PEA15, PPFIA2, LMO4, PRKCA, EPHX4, PALMD, FABP4, CA11, AQP7, RASGRF2, GRIA4, CTXN3, HSPB7, ADIRF, AOC3, MRPL33, PTK2B, CYP46A1, ADIPOQ, ATP6V1G2, ARPP19, CALB1, RCN1, KCNJ6, PLIN4, MGST1, SERPINE2, ATP2B1, BTBD3, FXYD7, CIDEC, BTBD8, HSPB6, ENC1, THRSP, ARL4A, CD36, PPP1R1A, G0S2, SOWAHA, CFD, PNCK, CAV1, CES1, SAA1, AGPAT2, NSG2, ADCYAP1, TESPA1, GPR88, ARPP21, RBP4
Column: 41467_2024_47152_MOESM4_ESM.xlsx-Supplementary_Data_2-Supplementary_Data_2_Top_100_DEGs_of_clusters_within_the_human_dlPFC_sample_151671

Genes (94): PALMD, ACACB, TXNIP, CD36, SERPINE2, HSPB7, PEA15, ARPP21, CAV2, ARL4A, BST2, LEP, CES1, PTK2B, G0S2, IGFBP7, CAV1, VIM, HAPLN4, HOPX, IKBKB, PDCD4, ADH1B, GYG2, ANXA2, CHAD, FABP4, STARD10, AQP7, HS6ST3, GNG11, B4GALT1, ENC1, MYL6, KCNIP2, MT3, SPARC, TRPS1, SELENBP1, S100A13, SAA1, WIF1, SAA2, CD151, PPP3CA, ITPKA, CREB3L4, DIO2, PLIN1, HSPB6, RCN1, ADCYAP1, CYP46A1, NCS1, CARTPT, PRKCA, GPR88, PLIN4, LPL, PCDH8, BTBD3, HPCAL1, CAMK2A, CLIC1, CALB1, COL1A1, COL4A1, PSD, RGL2, ADIRF, GRIA4, RASGRF2, SOWAHA, CENPM, FXYD3, LRATD1, RBP4, EEF1A1, CBLN4, CST3, LAMP5, CFD, RARRES2, ASS1, CTXN3, TESPA1, FLNA, COL3A1, FOXA1, CUX2, CAMK2N1, COL6A2, LIPE, CBLN2
Column: 41467_2024_47152_MOESM4_ESM.xlsx-Supplementary_Data_2-Unnamed_1

Genes (97): DPT, COL4A1, CST3, LAMP5, RPL36, LGALS3, TSPO, RPL41, ADIPOQ, FTL, ENOSF1, RASGRF2, ACSL1, LPL, PNPLA2, NCS1, EMG1, CAV1, LEP, RPS16, S100A1, WIF1, RPL5, MT3, CFD, RPL10, CIDEC, HPCAL1, PALMD, VIM, RPS23, TRADD, G0S2, FABP4, TPT1, ACACB, SERPINE2, SPARC, YBX1, AOC3, TXNIP, RPS20, CALB1, CAT, SAA1, TNS1, GPX3, PPP1R1A, RPL29, RCN1, DIO2, ADIRF, MT2A, LIPE, TTYH1, RBP4, EEF1A1, CAMK2N1, CARTPT, MGST1, SAA2, RPS15A, RPS21, THRSP, PLAAT3, GPAM, SFXN5, IGFBP7, PRKCA, CAMK2A, NDRG2, HOPX, CD36, FXYD1, AHNAK, PFDN5, EMP1, PCSK1N, RARRES2, GPR162, GNG11, SOWAHA, ID3, PLIN1, GPD1, CES1, HSPB7, ADH1B, CUX2, KCNIP2, CAV2, CD99, HSPB6, AGPAT2, PLIN4, AQP7, GYG2
Column: 41467_2024_47152_MOESM4_ESM.xlsx-Supplementary_Data_2-Unnamed_2

Genes (99): RPL24, DNAJC1, RPS3, YBX1, RPL5, EMP1, RPL19, TRADD, ADAM15, CHAD, EEF1B2, TNFSF10, TRPS1, PROM2, CLDN4, FLNA, SERF2, SRR, RPL10, PLEKHF2, NYNRIN, HSPB6, FTL, GPD1, CENPM, PDCD4, BST2, GIMAP1, SFRP2, MN1, CD151, LLGL2, EEF1D, TOP1MT, RPS23, GNG5, EPCAM, PLAAT4, TSPO, S100A6, ID3, TPRN, TNFRSF14, RPL8, TAGLN2, SHPK, SPARC, S100A10, RPL35, RPS27, MMP11, ACACB, MYL6, COL4A1, AHNAK, MT2A, CAT, H1-2, TPT1, ERI1, IRF7, MXRA8, RPS20, GPAM, COL6A3, ABCA9, SDC1, HNRNPM, CDK5RAP3, ACTA1, H3-3A, PNPLA2, TNS1, ENOSF1, CAPG, COL3A1, SPDEF, S100A13, STARD10, SELENBP1, GRHL1, RPS16, ACTL6A, RARRES2, SASS6, ALMS1, PFDN5, S100A16, CUX2, PALMD, PLAAT3, CXCL14, ACSL1, HSPA1A, COL15A1, EEF1A1, AEBP1, EMG1, RPL36
Column: 41467_2024_47152_MOESM4_ESM.xlsx-Supplementary_Data_2-Unnamed_3

Genes (97): UQCRH, CHCHD10, MGAT5B, MGST1, COPS9, CIDEC, SCN1B, SAA2, LEP, ATP5MK, CES1, PALMD, GABRD, AOC3, TNS1, GYG2, PPP1R1A, NDUFA3, NDUFA1, TIAM1, ATP5MJ, G0S2, RARRES2, FABP4, NAA38, PRDX5, TMEM160, COX7B, GPAM, GAP43, RBP4, LMO4, ATP5MF, GPX3, CCDC85B, NDUFS5, BEX3, GPD1, COXFA4, CAV1, CD36, YWHAH, COX8A, COX7C, OLFM1, NDUFB2, RPS21, MIF, ADIRF, MRPL33, ADIPOQ, PIN1, SAA1, HSPB6, CABP1, ACSL1, GNG3, NDUFB1, TOMM40, MT3, PNPLA2, HSPB7, MTLN, LIPE, CALM3, AGPAT2, CFD, LPL, ADH1B, ATP5ME, ARHGDIG, PLAAT3, UBL5, NSG1, CAV2, NRGN, ATP5PF, VIM, NEFM, CKB, CRYM, THRSP, COX5B, NEFH, VGF, COX4I1, NDUFA13, AQP7, FBXO2, UQCR11, PLIN1, PCSK1N, PLIN4, DPT, INA, COX6A1, ACACB
Column: 41467_2024_47152_MOESM4_ESM.xlsx-Supplementary_Data_2-Unnamed_4

Genes (93): CUX2, NAA38, ZNF738, PFDN5, CENPM, ATP5MK, ALMS1, MN1, ACTL6A, WIF1, COX8A, CAMK2N1, S100A6, GPR143, RPL41, TMEM221, FBXO2, ERI1, GIMAP1, PROM2, PI16, TIE1, YBX1, NDUFA13, GNG5, EEF1B2, NDUFB2, COXFA4, IRF7, RCN1, ABCA9, NYNRIN, TNFRSF14, COX4I1, SHPK, PIN1, ID3, ACTA1, NCS1, MTSS2, LLGL2, TTYH1, RPL24, TOP1MT, SNCG, COX6A1, LAMP5, SRR, VIM, TSPO, CAT, CCDC85B, FTL, RPL36, CTXN3, COL15A1, PCSK1N, TMEM160, RPS21, ZNF28, ENOSF1, EMG1, FXYD1, MT3, CST3, NDRG2, SCRG1, HOPX, CLU, SASS6, GPAM, RPS20, RPS23, GABRD, DLG4, CKB, CARTPT, NDUFA3, MFGE8, TLCD2, DIO2, S100A1, PLEKHF2, COX5B, PCDH8, SERPINE2, SFXN5, NDUFB9, ATP5ME, MT2A, GRHL1, COPS9, UQCR11
Column: 41467_2024_47152_MOESM4_ESM.xlsx-Supplementary_Data_2-Unnamed_5

Genes (92): DIO2, SFXN5, TESPA1, SNCG, PNCK, FKBP8, ARL4A, SCRT1, ARHGDIG, FXYD7, BTBD3, UQCR11, COX4I1, LMO4, PCSK1N, ADCYAP1, MRPL33, CRYM, PTK2B, CHCHD10, DLG4, VGF, RCN1, MGAT5B, CAMK2N1, S100A1, ATP5MJ, ARPP21, NCS1, CCDC85B, NEFM, TTYH1, NRGN, SCN1B, ASS1, GNG3, TMEM160, CTXN3, SNN, COX6B1, SCRG1, NDUFB9, LAMP5, WIF1, UBL5, CALB1, HAPLN4, COX6A1, CUX2, ITM2C, HOPX, GAP43, CAMK2A, GPX3, MT3, COXFA4, FXYD1, GRIA4, GABRD, ATP6V1G2, NAA38, ENC1, VSTM2A, PCDH8, RASGRF2, ATP5ME, CA10, MFGE8, PIN1, MTLN, CA11, CLU, NDUFA13, CBLN4, COPS9, CARTPT, NSG2, COX8A, MIF, CABP1, NDUFB2, CST3, YWHAH, NDUFA3, NDUFS5, COX5B, ATP5MK, OLFM1, CALM3, RPS21, FBXO2, CKB
Column: 41467_2024_47152_MOESM4_ESM.xlsx-Supplementary_Data_2-Unnamed_6

Genes (97): COXFA4, ARPP21, NEFM, COX6A1, CHCHD10, MET, PCSK1N, GRIA4, COX8A, VGF, ADCYAP1, CPLX1, NDUFS5, BEX3, ATP5MJ, CHGA, ALDOC, UBE2M, TESPA1, INA, COPS9, MGAT5B, GAPDH, FBXW7, NSG1, SELENOH, CABP1, UQCRH, FBXO2, SNN, GPX3, UBE2E3, NAA38, ARHGDIG, VSTM2A, OLFM1, HOPX, PNCK, STMN2, CTXN3, CBLN4, PRDX5, FRMPD2, FXYD7, GAP43, CALY, VAMP1, MTLN, FKBP8, NEFH, SCRT1, COX5B, CLEC2L, ATP5MK, ATP5ME, EPHX4, NDUFA1, ALDOA, CA10, YWHAH, CALM3, CACNG3, HS6ST1, HAPLN4, KCNA2, NRGN, UQCR11, COX6B1, SCN1B, CRYM, NDUFA3, SNRPN, NSG2, BTBD3, GNG3, SNCG, PIN1, COX7C, ATP6V1G2, ATP5MF, TMEM160, NDUFB2, ATP5PF, TOMM40, MRPL33, NDUFA13, MIF, KCNJ6, TPI1, PCDH8, NDUFB1, TIAM1, COX7B, LMO4, CKB, NPM2, GABRD
Column: 41467_2024_47152_MOESM4_ESM.xlsx-Supplementary_Data_2-Unnamed_7

Genes (100): FJX1, NAPB, ATP5MK, TOMM40, PCDH8, GNG3, CHRM2, NRGN, MKX, CHCHD10, CALY, CLEC2L, ATP6V1B2, GAPDH, MTLN, GUCY1B1, UQCRH, ASS1, VAMP1, COX6B1, KCNA2, NDRG4, LMO4, BTBD8, TPI1, SLC6A17, ITPKA, GPR88, NSG2, VGF, CHGA, FRMPD2, BEX3, CABP1, CAMK1G, DDX24, GPRASP1, NAP1L2, ALDOA, ACTL6B, HS6ST1, SELENOH, MET, COX7B, BEX4, SNAP25, ATP5MF, PTK2B, CKB, STMN2, PFN2, GABARAPL1, PGAM1, CRYM, ARPP21, SNRPN, HAPLN4, KCNJ6, UBE2E3, CREG2, BEX2, VSTM2A, NSG1, GRIA4, NDUFB1, SOD1, ELAVL2, COXFA4, CA10, SEZ6L2, YWHAH, INA, FKBP8, MOAP1, ATP6V1G2, SNN, HS6ST3, MIF, OLFM1, CALM3, CKMT1A, ENO2, ENC1, FBXW7, GAP43, CBLN2, CACNG3, SNCG, PPFIA2, EPHX4, NEFM, ACOT7, CBLN4, TIAM1, CCDC184, SORL1, TESPA1, FXYD7, NEFH, TSPAN7
Column: 41467_2024_47152_MOESM4_ESM.xlsx-Supplementary_Data_2-Unnamed_8

Genes (94): CPLX1, PRDX5, TMEM160, MT3, ATP5MK, COX5B, UBE2M, NDUFA13, SFXN5, LPAR1, COX7C, CNDP1, MYRF, WIF1, VGF, MTSS2, CPB1, NCS1, PCSK1N, ENPP2, TMEM144, SCRT1, FXYD1, ADAMTS4, NDUFB2, RCN1, NDUFB1, GPX3, RNASE1, PIN1, SOX8, NKX6-2, UGT8, CST3, DIO2, COXFA4, TF, MTLN, CARNS1, CLDN11, MOG, NDUFS5, NDUFA3, EDIL3, NDRG2, HSPA2, QDPR, UQCR11, ATP5PF, MFGE8, PLLP, TTYH1, DLG4, SLC31A2, EVI2A, RPL36, ARHGDIG, FTL, ALDOC, SPP1, MAG, NDRG1, ATP5ME, CRYAB, PVALB, MAL, COX6A1, CNP, MGAT5B, AMER2, CBR1, SCRG1, UBL5, CNTN2, SCN1B, PLP1, COX4I1, CLU, S100A1, NDUFB9, CLDND1, OPALIN, ERMN, CKB, MRPL33, GPR37, COX7B, CCDC85B, MT2A, ITM2C, COPS9, NAA38, RPS21, NDUFA1
Column: 41467_2024_47152_MOESM4_ESM.xlsx-Supplementary_Data_2-Unnamed_9

Genes (98): HSPA1A, PLEKHF2, STARD10, H1-2, ZNF28, SDC1, RPS3, CENPM, PROM2, GNG5, MYL6, H3-3A, ID3, HNRNPM, FLNA, HMGN1, SPARC, CD151, MXRA8, LGALS3, TNFSF10, S100A6, CLDN4, ENOSF1, COL6A3, COL4A1, AHNAK, MMP11, TPRN, EMG1, NYNRIN, ZNF738, COL3A1, RPS27, ERI1, EMP1, PLAAT4, PI16, COL1A2, SPDEF, POSTN, TNFRSF14, S100A16, ACTL6A, PDCD4, GIMAP1, TIE1, CD9, AEBP1, TLCD2, TRPS1, LLGL2, SFRP2, GRHL1, RPL10, PFDN5, YBX1, RPS9, DUSP23, RPL19, EEF1D, RPS20, GFAP, CDK5RAP3, S100A13, SHPK, SELENBP1, TOP1MT, S100A11, RPS16, CAPG, CERS2, RPL13A, TPT1, ADAM15, CAT, FTL, SASS6, EEF1B2, IGFBP4, CLIC1, COL6A2, ACTA1, GPR143, ALMS1, TSPO, VAMP8, S100A14, RPL8, MN1, TMEM221, COL15A1, BST2, FN1, ABCA9, S100A10, GNG11, SRR
Column: 41467_2024_47152_MOESM4_ESM.xlsx-Supplementary_Data_2-Unnamed_10

Genes (95): CALM3, VGF, COX8A, NDRG2, NDUFB2, WIF1, NAA38, ASIC1, DIO2, CST3, PVALB, SCRT1, FXYD1, COX7B, PRDX5, TIAM1, NDUFA1, CLU, SNCG, NEFM, FRMPD2, SCN1B, CKB, SFXN5, NRGN, GAPDH, GAP43, ATP5MK, TOMM40, COX6A1, ITM2C, NPM2, NDUFA3, NDUFA13, CA10, VAMP1, ATP5MF, ZNF544, FKBP8, SOD1, TUBA1B, NDUFB1, SPOCK2, ATP5PF, COXFA4, CPLX1, GNG3, CPB1, MTLN, ATP5MJ, COPS9, GPX3, MIF, PCSK1N, COX7C, FBXO2, TPI1, NDUFS5, MTSS2, ARHGDIG, ATP5ME, UQCRH, NDUFB9, CA11, TMEM151B, MET, UQCR11, PIN1, TMEM160, UBL5, SPHKAP, NSG1, TTYH1, PANX2, GABRD, SCRG1, MT3, TTC9B, DLG4, RPS21, COX4I1, INA, RORB, UBE2M, CCDC85B, NCS1, CHCHD10, COX5B, ADCY2, CALY, COX6B1, S100A1, CABP1, ALDOC, NEFH
Column: 41467_2024_47152_MOESM4_ESM.xlsx-Supplementary_Data_2-Unnamed_11

Genes (96): ENO2, BEX4, GPRASP2, PNMA8B, ATP5MK, ARHGDIG, BEX3, NDUFA1, G3BP2, SORL1, MIF, GABARAPL1, SOD1, TSPAN7, TRABD2A, DHRS11, CHGA, SELENOH, ACOT7, SNAP91, VAMP1, TUBA1B, CYP26B1, CABP1, NAPB, CHRM2, GAPDH, FXYD6, PFN2, GRM8, PANX2, CALY, INA, ADCY2, TMEM151B, FBXW7, MOAP1, STMN2, NDRG4, NAA38, CKMT1A, IDH3B, LSAMP, ATP5MF, CALM3, SPOCK2, ACYP2, ARL6IP1, NSG1, UBE2M, MAPKBP1, ALDOA, UBE2E3, RALYL, SLC6A17, CLEC2L, LMO4, GGNBP2, PGAM1, TTC9C, SNAP25, COX7B, BCKDHA, NPM2, KCNAB1, DCLK1, GNB5, RORB, SNRPN, GLIPR1, COXFA4, NDUFB1, FJX1, NREP, FRMPD2, TIAM1, SEZ6L2, NEUROD6, LASP1NB, UBLCP1, NAP1L2, ELAVL2, CCDC184, UQCRH, ATP5PF, PRUNE2, VGF, STMN1, COX7C, CPLX1, SPHKAP, MET, SCN1B, KCNA2, MTLN, TOMM40
Column: 41467_2024_47152_MOESM4_ESM.xlsx-Supplementary_Data_2-Unnamed_12

Genes (96): CFL1, PAFAH1B1, BCL11A, SPHKAP, SLIT1, GAPDH, NEUROD6, GLIPR1, CLEC2L, ATP6V1B2, STMN2, SLC6A17, PFKP, OAT, DIRAS2, TSPAN7, VAT1L, CYP26B1, CLSTN2, ALDOA, CAMK2D, COX7A1, PDE1A, SLC17A7, FJX1, SELENOH, SSBP3, SOD1, G3BP2, PNMA2, GNB5, PGAM1, DCLK1, FBXW7, CHRM2, CAMK2G, SNAP25, KCNAB1, NDRG4, TUBB2A, PFN2, DYNC1I1, PCP4, GABARAPL1, ACOT7, SNRPN, UBE2QL1, GPRASP1, MYO5A, CNTN1, BEX4, ACTL6B, STX1A, RPRM, SARAF, EFHD2, TUBA1B, N4BP2L1, STMN1, MOAP1, GUCY1B1, MTCH1, ARL6IP1, TRABD2A, RLIM, GABRA5, IDH3B, CKMT1A, SORL1, SEZ6L2, SV2B, SYN2, PRUNE2, GRM8, PNMA8B, ENO2, PID1, SNAP91, SYT1, SNCA, NAP1L2, CHGA, NAPB, ELAVL2, OXCT1, MKX, TMSB10, RAB15, IPCEF1, RAC1, PCSK1, HSP90AA1, CACNA1I, FAM3C, FXYD6, NECAP1
Column: 41467_2024_47152_MOESM4_ESM.xlsx-Supplementary_Data_2-Unnamed_13

Genes (96): BEX4, PFN2, GUCY1A1, GABARAPL1, PAFAH1B1, ATP6V1B2, PGAM1, CHRM2, ELAVL2, MTCH1, GUCY1B1, SNAP25, TRABD2A, NAP1L2, SARAF, MKX, ACOT7, STMN2, CFL1, STX1A, TSPAN7, N4BP2L1, SLC24A2, RORB, CADM2, DPY19L1, PFKP, PCP4, CLSTN2, G3BP2, TOX, ID2, SYT1, COX7A1, NECAP1, FAM3C, HS3ST2, CYP26B1, SNRPN, FXYD6, RLIM, GPRASP1, CAMK2G, SPHKAP, PCSK1, RPRM, EFHD2, FJX1, PDE1A, UBE2QL1, CACNA1I, TTC9B, SNCA, GAPDH, PLCXD3, SNAP91, RAB15, SLC17A7, SORL1, SYN2, SLIT1, NEUROD6, IDH3B, CAMK2D, NAPB, PRUNE2, KCNAB1, SPOCK1, DCLK1, SELENOH, VPS4A, STMN1, DIRAS2, GLIPR1, CXXC4, DYNC1I1, BCL11A, NDRG4, VAT1L, TUBA1B, CNTN1, SEZ6L2, MOAP1, IPCEF1, DPYSL2, OAT, PID1, ARL6IP1, PNMA2, NREP, PNMA8B, SSBP3, TMSB10, TUBB2A, GRM8, SOD1
Column: 41467_2024_47152_MOESM4_ESM.xlsx-Supplementary_Data_2-Unnamed_14

Genes (94): PPP1R1A, TOX, G0S2, UBE2QL1, CIDEC, SPHKAP, PSMA6, CD36, TRABD2A, SLC35F1, DPY19L1, DPT, PAFAH1B1, GLIPR1, GABARAPL1, PPARGC1A, PLIN1, GUCY1B1, SAA2, EPB41L3, RBP4, GPRASP1, GRM8, HSPB6, ALDOA, FABP4, AQP7, CNTN1, LEP, PFKP, GPD1, PFN2, LSAMP, ADIRF, KCNAB1, NDRG4, CYP26B1, MYO5A, PCSK1, TMSB10, NAPB, SPRYD3, NAP1L2, ATP6V1B2, CLSTN2, BCL11A, PANX2, SUGT1, N4BP2L1, GYG2, PLCXD3, FGF7, SAA1, GPX3, SNAP91, LIPE, CADM2, TNS1, AGPAT2, NECAP1, CAMK2G, IPCEF1, DHRS11, CFD, ACACB, CAV1, MAPKBP1, MGST1, ELAVL2, PALMD, THRSP, GPRASP2, ACYP2, BCKDHA, SOD1, VAT1L, LPL, PLIN4, FJX1, ADIPOQ, SPOCK2, HSPB7, CACNA1I, ADH1B, RLIM, UBLCP1, SNCA, MKX, PID1, G3BP2, CES1, ARL6IP1, AOC3, COX7A1
Column: 41467_2024_47152_MOESM4_ESM.xlsx-Supplementary_Data_2-Unnamed_15

Genes (96): SERF2, RPL13A, CST3, LSAMP, NUPR1, VAMP8, RPS9, TRPS1, RPS27, RPS15A, SPOCK1, RPS2, AEBP1, KRT8, CREB3L4, COL1A1, S100A11, ZNF544, ITM2C, UBE2QL1, DIRAS2, RGL2, PLCXD3, FXYD1, PCP4, HS3ST2, TACSTD2, ACYP2, PYCARD, SLC35F1, SPDEF, RPLP1, HS6ST1, COL3A1, COX7A1, RPL8, RPS21, CPB1, RPL19, ADAM15, CD151, EEF1D, RPL13, CLIC1, TAGLN2, SFXN5, GATA3, RPL41, RAB15, RPL10, B2M, KRT18, BST2, FOXA1, RPL29, IGFBP4, S100A14, RACK1, EFHD2, SDC1, COL6A2, PLAAT4, CDH1, FN1, CLSTN2, STARD10, H3-3B, PLPP2, EPHX4, KRT19, TRABD2A, S100A13, THEMIS, H3-3A, DAAM2, S100A10, CHAD, MYL6, B4GALT1, DPY19L1, COL1A2, WIF1, ALDOC, FXYD3, SPHKAP, VAT1L, SMIM22, ISLR, RPS3, CDK5RAP3, TBR1, ANXA2, TMSB10, TSPAN1, EEF1A1, KRT7
Column: 41467_2024_47152_MOESM4_ESM.xlsx-Supplementary_Data_2-Unnamed_16

Genes (96): LY6H, SLIT1, STMN1, DYNC1I1, GABARAPL1, NDRG4, TUBB2A, SNAP91, HSP90AA1, CHRM2, PCSK2, PGAM1, DIRAS2, BEX4, CLASP2, G3BP2, SLC17A7, DKK3, UBLCP1, SYT1, SORL1, RAC1, PRKCB, SNRPN, MMD, AK5, TBR1, IPCEF1, CREG2, THEMIS, MAP2K1, SARAF, GABRA5, SCN3B, NAPB, SLC24A2, GDA, ARL6IP1, SPOCK1, GLIPR1, GUCY1B1, B3GALT2, PID1, NPTX1, SNCA, TTLL7, PPP3CB, PDE1A, SPRYD3, SEZ6L, MOAP1, TUBA1A, RALYL, PNMA2, MTCH1, ATP6V1B2, FXYD6, DGKZ, ELAVL2, HS3ST2, PFN2, NEUROD6, TMEM233, SLC35F1, PRUNE2, BCL11A, DPYSL2, PAFAH1B1, GUCY1A1, PHYHIPL, GPM6A, GRIK3, NECAP1, ATP2B1, SEZ6L2, NPTX2, CNTN1, TSPAN7, STMN2, CLSTN2, ACOT7, PCSK1, NAP1L2, ENO2, SNAP25, RLIM, SV2B, ARPP19, DCLK1, EFHD2, SYN2, UBE2QL1, ID2, FJX1, CADM2, GPRASP1
Column: 41467_2024_47152_MOESM4_ESM.xlsx-Supplementary_Data_2-Unnamed_17

Genes (98): PLPP2, MBP, CDK5RAP3, CREB3L4, RPL29, H3-3B, B4GALT1, S1PR5, FOXA1, OPALIN, S100A16, NR4A2, CERS2, MAG, CNTN2, KRT19, EVI2A, PMP22, ADAMTS4, SDC1, RPL13A, ISLR, RACK1, MOBP, HSPA2, CAPG, RPS3, TMEM144, CNDP1, SLC31A2, AMER2, SERF2, AEBP1, RPL13, RNASE1, RPS27, PLP1, GPR37, CLDND1, CBR1, RPS15A, RPS2, CLDN11, GFAP, NDRG1, KRT18, COL3A1, COL1A2, CCND1, CNP, H3-3A, CRYAB, GATA3, PLAAT4, COL1A1, MOG, SOX8, KRT17, POSTN, RPS9, FXYD3, DAAM2, ENPP2, BCAS1, EDIL3, PLLP, CARNS1, QDPR, NKX6-2, B2M, HMGN1, GALNT6, S100A11, ERMN, NUPR1, CCN2, NENF, LPAR1, SYNGR2, TF, UGT8, TUBA1A, TACSTD2, S100A14, THEMIS, KRT8, BST2, SMIM22, ANXA2, MAL, FN1, SPP1, RHOG, RPLP1, CD9, CDH1, MYRF, VAMP8
Column: 41467_2024_47152_MOESM4_ESM.xlsx-Supplementary_Data_2-Unnamed_18

Genes (97): SLC17A7, SEZ6L, TRIM2, GUCY1B1, LY6H, FXYD6, GLIPR1, COX7A1, ATP2B1, NEUROD6, PPP3CA, NPTX1, PDE1A, DGKZ, MTCH1, SEZ6L2, THEMIS, TMEM233, NR4A2, IPCEF1, NAPB, SARAF, TUBB2A, SORL1, PHYHIPL, GPM6A, TSPAN7, TTLL7, NECAP1, GNB5, PID1, B3GALT2, PEA15, EFHD2, MAP2K1, SNCA, FKBP1A, BEX4, PCSK2, PPP3CB, UBE2QL1, PRUNE2, PAFAH1B1, PFN2, SV2B, SCN3B, ARPP19, AK5, MMD, GUCY1A1, NPTX2, ENO2, MOAP1, MYO5A, STX1A, STMN1, DPY19L1, SLC24A2, DYNC1I1, CADM2, SYNPR, SSBP3, RLIM, GABRA5, PCSK1, TBR1, CHRM2, CLSTN2, SPOCK1, ELAVL2, G3BP2, CLASP2, GABARAPL1, SYN2, CNTN1, HSP90AA1, DIRAS2, ID2, DKK3, RAC1, TUBA1A, PGAM1, N4BP2L1, SYT1, DCLK1, DPYSL2, VAT1L, SLIT1, HS3ST2, GDA, KRT17, PRKCB, CREG2, SNAP25, CYP26B1, SLC35F1, GRIK3
Column: 41467_2024_47152_MOESM4_ESM.xlsx-Supplementary_Data_2-Unnamed_19

Genes (96): OPALIN, SV2B, TTLL7, LPAR1, GPM6A, ID2, B3GALT2, MOG, IPCEF1, SNCA, QDPR, VAT1L, COX7A1, NDRG1, CLSTN2, BCL11A, NKX6-2, DPYSL2, NENF, DPY19L1, SLC24A2, MMD, SLC17A7, PCSK2, DGKZ, SPOCK1, GDA, DYNC1I1, TRABD2A, SMIM22, PID1, CXXC4, CARNS1, CRYAB, ENPP2, SCN3B, AMER2, LY6H, SYT1, HSPA2, TRIM2, SLC35F1, HS3ST2, GPR37, PHYHIPL, GUCY1A1, SPP1, MYRF, GFAP, NR4A2, CADM2, ERMN, CBR1, NPTX1, PMP22, TMEM233, TUBA1A, MAP2K1, CNDP1, CLDND1, ADAMTS4, SLIT1, PCSK1, RLIM, SEZ6L, PLLP, NECAP1, EFHD2, MAG, THEMIS, PDE1A, TMSB10, NPTX2, TUBB2A, TF, DIRAS2, CNP, HSP90AA1, TMEM144, KRT17, SYN2, GABRA5, TBR1, CLASP2, PPP3CB, DAAM2, UBE2QL1, GRIK3, PLP1, CLDN11, RHOG, SSBP3, RAC1, DKK3, MBP, MOBP
Column: 41467_2024_47152_MOESM4_ESM.xlsx-Supplementary_Data_2-Unnamed_20

Genes (96): MAL, VPS4A, DPYSL2, ELAVL2, TUBB2A, SNCA, OPALIN, RHOG, CAMK2G, TF, CLASP2, ID2, IPCEF1, MMD, B3GALT2, SPOCK1, SLC24A2, MYRF, PDE1A, CLDND1, RPRM, SV2B, DYNC1I1, CADM2, RNASE1, SLC31A2, EFHD2, PFN2, CLSTN2, MOG, SOX8, CNDP1, AMER2, NR4A2, NDRG1, DKK3, SLC35F1, GPM6A, SLIT1, PLLP, PHYHIPL, NPTX1, CBR1, GUCY1A1, DIRAS2, CNTN2, TMEM233, MOBP, HS3ST2, CRYAB, ENPP2, VAT1L, UBE2QL1, MAP2K1, CARNS1, EDIL3, CLDN11, THEMIS, GABRA5, ERMN, TBR1, TUBA1A, UGT8, GNB5, RAC1, CHRM2, NENF, LPAR1, EVI2A, DAAM2, TRIM2, NKX6-2, DGKZ, TRABD2A, MAG, S1PR5, PPP3CB, MYO5A, SYN2, BCAS1, SYT1, MBP, PMP22, SLC17A7, PLP1, QDPR, SPP1, TMEM144, RLIM, SCN3B, TTLL7, HSPA2, G3BP2, GPR37, ADAMTS4, CNP
Column: 41467_2024_47152_MOESM4_ESM.xlsx-Supplementary_Data_2-Unnamed_21

Genes (99): CLIC1, HSPA1A, CREB3L4, TACSTD2, TPT1, EEF1B2, TCEAL4, CDH1, RPL41, LLGL2, PFDN5, EEF1A1, FXYD3, RPL35, TXNIP, FTL, TAGLN2, TNFSF10, S100A10, IRF7, SPDEF, PLAAT4, SFRP2, VAMP8, RPS23, RPS9, RPS3, H3-3A, RPL13A, CHAD, RPS2, COL6A3, PLPP2, TSPO, TPRN, COL15A1, SERF2, RPL10, SELENBP1, RPS15A, PLEKHF2, KRT7, RPL5, NUPR1, EEF1D, H1-2, GALNT6, SQSTM1, COL1A2, PDCD4, SLPI, GNG5, RPL8, RPL24, S100A14, H3-3B, RPS20, TNFRSF12A, ADAM15, SDC1, S100A13, S100A16, S100A6, PYCARD, RGL2, CD151, RPL19, FOXA1, ANXA2, RPS27, SYNGR2, RPL29, HNRNPM, RPL13, CLDN4, KRT19, HMGN1, GPRC5A, STARD10, TRPS1, CLDN3, RPS16, PABPC1, S100A11, EPCAM, MMP11, COL3A1, DNAJC1, POSTN, PBX1, MYL6, RACK1, BST2, EMG1, TSPAN1, DUSP23, IKBKB, CDK5RAP3, RPLP1
Column: 41467_2024_47152_MOESM4_ESM.xlsx-Supplementary_Data_2-Unnamed_22

Genes (99): MMP11, BST2, NENF, DUSP23, TNFSF10, RPS3, PMP22, JPT2, FN1, COL6A3, GFAP, NDRG1, COL1A1, RPLP1, MAG, HSPA2, EPCAM, COL3A1, LPAR1, KRT18, ANXA2, CERS2, MOBP, RPL13, H3-3B, S100A16, RACK1, CCND1, S100A11, GPRC5A, SYNGR2, POSTN, MBP, ADAM15, PBX1, GATA3, RPS16, FOXA1, TPRN, CNTN2, B4GALT1, VAMP8, CD151, COL1A2, IGFBP5, KRT8, KRT19, S100A13, COL6A2, SMIM22, PYCARD, TRPS1, RPS2, CDK5RAP3, NUPR1, HNRNPM, MYRF, RPS27, RPL29, PLAAT4, S100A14, PLP1, SPARC, PLPP2, HMGN1, CLDN4, HSPA1A, CDH1, CAPG, CLIC1, CD9, SPDEF, TSPAN1, RNASE1, EEF1D, SDC1, GALNT6, B2M, DNAJC1, GNG5, TNFRSF12A, MYL6, ERMN, TACSTD2, SERF2, BCAS1, AEBP1, IGFBP4, RPS9, SELENBP1, RPL8, FXYD3, SPP1, STARD10, RPL13A, SFRP2, H3-3A, S100A10, RPL10
Column: 41467_2024_47152_MOESM4_ESM.xlsx-Supplementary_Data_2-Unnamed_23

Genes (77): TAL1, DIAPH3, PHF7, ERN1, CCDC157, ARL4D, ADAMTS9, CFAP418, SLC10A7, EFCAB6, PSTPIP1, SPAAR, HEPN1, LMLN, SLC19A3, SPARC, PPM1N, ZSCAN12, CCDC110, LENG9, HAUS8, PTPRS, EMB, ABCB1, SLC25A20, CCL27, CCL28, SPATA24, ZKSCAN7, CD163L1, SDK1, SAMD10, NPIPB4, SAPCD1, CRIP3, CATSPERQ, ALOX5, SLC7A3, ALDH1L2, TUBB6, OSCAR, CEP131, MSRB3, WNT7A, MMP14, ZNF829, MYOM1, GTF2H4, RAD54B, TNFRSF10D, GSDMD, PDE5A, HCRT, BCL6B, ADM5, NHEJ1, UQCRHL, TRIM21, SLC25A24, RARG, LRP2BP, TRIP10, ACCS, GNA15, PRKG2, DYNLT5, DBX2, FAM110A, ZNF20, COL20A1, PRX, PKN3, TAPBPL, KLHL6, STAB1, ZNF691, FAM111A
Column: 41467_2024_47152_MOESM4_ESM.xlsx-Supplementary_Data_4-Supplementary_Data_4_Top_100_DEGs_of_clusters_within_the_human_M1C

Genes (84): PTK2B, PTPN6, AGBL3, CRIP2, ZNF232, TONSL, TYW1, XKR6, TULP3, PDZRN3, PNCK, LMNB1, FPGT, DND1, YJEFN3, RUBCNL, GNAL, ZNF233, PTHLH, ARHGAP15, RTP5, CAMK2A, PLD5, CAMK2N1, VGF, ACOX2, VSNL1, CKB, PTMS, HOPX, TMEM59L, MT1H, WIF1, PSD, PCDH8, GALNT13, ARNT2, PHYHIP, P3H4, ZNF662, GIMAP7, LAMP5, SMIM17, C1QL2, ENC1, GPR26, DGKB, CCK, RAD1, CDIN1, CCDC157, PSD3, ALPK1, HPCAL1, QPCTL, CALB2, GNAS, DPP6, CHIC2, KCNIP2, DKK3, SYT14, PPP3CA, GPR160, ITPKA, MGARP, SOWAHA, CNTN5, RCN1, OLFM1, CHN1, PCDHB14, SLC1A2, PNPLA4, THSD7A, TCERG1L, CEP57L1, NECAB2, CNTD1, NCDN, C4orf46, SLC27A2, PLP2, GPR65
Column: 41467_2024_47152_MOESM4_ESM.xlsx-Supplementary_Data_4-Unnamed_1

Genes (79): GASK1A, KATNAL2, NDOR1, FAM167B, FGD3, DNAH14, SYT6, KLF5, SLC27A2, ODAD4, FBLIM1, GPC6, TCEA3, MSANTD1, EPHB4, DIRAS3, CLXN, SLC35F2, LPAR4, FAM24B, ATP2A3, SHISA2, PGF, IGFBPL1, GLB1L, IRAK1BP1, ZNF597, LILRA2, TP53I3, TNFSF10, CCL3L1, ARHGAP30, ZNF624, DEPDC1B, PARVG, NAALADL2, LCN15, APOBEC3G, CD33, NLRC5, EID3, DAPL1, STK38, NPNT, GAN, FBXW8, UPP2, ZNF761, TACR1, SLC4A11, CCN5, AQP9, ANKRD22, DND1, DUSP9, CDKN3, SCAND3, ARL17B, ALDH1A2, ZKSCAN3, WDR53, SASH3, GLB1L2, ARMH1, LYPD6B, HARBI1, OTOA, CFI, OR7C1, RESP18, WNT5B, GPR135, YWHAH, MSC, ZNF222, ITIH4, STXBP4, NPY2R, SATL1
Column: 41467_2024_47152_MOESM4_ESM.xlsx-Supplementary_Data_4-Unnamed_2

Genes (70): LMNB1, PSTPIP1, ATP1A2, ACOX2, INHBB, FSIP1, SANBR, RBAK, ITM2C, SAMD5, GAL3ST4, TCERG1L, GPR160, ADGRD1, GIMAP7, CCDC157, PPP1R13L, GJA1, SLC1A2, ARHGAP15, CST3, ZSCAN9, CCDC171, CCNJ, FAM111A, NEMP1, GRAP, IL1RAP, TRPC3, LCN12, ZNF662, C17orf67, SLC1A3, ZNF217, FATE1, VIM, ATP1B2, F11R, LAMC1, FAM107A, CENPN, SLC30A10, DACT2, CXCL1, PEAR1, HAS1, AGBL3, CPT2, VEGFD, ZNF619, CCDC110, MT2A, ZNF578, CCDC13, PCDHB14, MRM3, PARD6B, KCNQ1, CPE, GLUL, MT3, NRG4, ADM5, TCP10L, ARMC2, ERMARD, STARD8, CLU, RHOXF1, PIGL
Column: 41467_2024_47152_MOESM4_ESM.xlsx-Supplementary_Data_4-Unnamed_3

Genes (65): ZNF589, TMEM255B, TEAD3, KLRC3, PDGFRL, RNF207, CENPVL3, VWCE, INSYN2A, JADE3, SETD9, ANO7, POFUT3, CCSER1, GAPDH, ETV2, C17orf107, NRL, ATP1A1, AUNIP, NOG, DCAF12L2, BCL2A1, TNC, TMEM86A, CRYGD, TLR5, ZKSCAN3, ARL17A, POC1A, LYPD8, FZD7, TRIM71, PPIC, SCN1B, NEFM, SLC26A6, KCNN4, MAP1B, MEX3A, RNF212, NEFH, ATP1B1, CD6, WDR62, ZNF345, ZC3H12D, PIP5KL1, SLC47A1, UCHL1, TRIB3, ENDOU, TTLL11, DISP1, STMN2, PLCB3, DPT, GGACT, CFAP251, NCF2, VAMP1, STK32A, SNAP25, ZNF563, NEFL
Column: 41467_2024_47152_MOESM4_ESM.xlsx-Supplementary_Data_4-Unnamed_4

Genes (81): LCN15, TSPAN2, NDRG4, PLAGL1, SETD9, BHLHE22, ZNF14, LNX2, ATP6V1A, CFAP52, TUFT1, ZNF16, CPLX1, CLTCL1, BTBD17, CFD, STON1, TRDN, ZNF169, FGGY, TNC, ATP1B1, SNCG, PCP4, UCHL1, AKAIN1, ZNF222, CCN5, TUBB3, CCL3L1, NANP, IRAG2, RTN3, NEFH, TMSB10, KCNN4, NAPB, C17orf113, PARP12, SHISA6, ZNF569, SNAP25, HSP90AA1, BCL2A1, ATP1A3, TUBA1B, SLC35D4, NEFL, COXFA4, PIK3CD, BEND4, PCSK4, ENO2, CLBA1, MAP1B, QPCTL, FFAR4, MDH1, GAPDH, NXN, STMN2, PGF, DPYS, ZC3H12D, LMOD1, YWHAG, SYN2, CA13, RHOV, RUNX1, PBX4, KLRC3, RTN1, NEFM, SYT1, TUBB2A, BASP1, CHGA, DSC2, DCLK1, PARP16
Column: 41467_2024_47152_MOESM4_ESM.xlsx-Supplementary_Data_4-Unnamed_5

Genes (74): OLFML2B, P3H2, ZNF85, ZNF674, ZNF684, PKP3, PGM2, LENG9, SGO2, ETAA1, SPIN2A, RDH10, RHBDF1, AKR1C2, U2AF1, TRIM58, RCE1, TBX2, STAB1, TIGD6, ANKRD23, TUBA1B, HS3ST4, KCNMB3, TMSB10, GTF2H4, SLC25A24, FKBP7, ZNF253, TRAM2, TRIP13, ASB2, DLX2, SESN2, RBKS, SPAAR, TUBB6, IL18BP, TMEM220, EFCAB6, NAPB, PRKG2, KRT17, CD6, ZNF628, JHY, TNFRSF19, UQCRHL, NHEJ1, LIN9, SIGLEC10, BCL2A1, OR2L13, RACGAP1, ARHGAP11A, STXBP2, AKAP3, COX7A1, ZNF185, TRIP10, ADAMTS9, MAP1B, ZNF681, DIRAS2, ATP10A, TAL1, HCRT, L3MBTL3, ZNF805, CCN2, MIPOL1, MMP14, BASP1, ADGRD1
Column: 41467_2024_47152_MOESM4_ESM.xlsx-Supplementary_Data_4-Unnamed_6

Genes (86): SPARCL1, DSC2, SETD9, RHOV, PARP12, TMSB10, MAP2K1, CLBA1, SYT1, KLC1, CHN1, CDIN1, PBX4, CLMP, VSNL1, STON1, UCHL1, NXN, TOR4A, PRKCB, ENC1, CFAP52, SMIM32, SHISA6, MAP1B, NELL2, NRGN, GLB1L, BASP1, RXFP1, ATP2B1, GNAS, CLSTN2, OTOA, SNAP25, PCSK4, CABP1, CCN5, LCN15, RTN3, SNCA, RTN1, DYNLL1, TBR1, POC1A, LMOD1, ZNF569, DIRAS2, SYNPR, LINS1, KCNN4, MGME1, BCL2A1, TSPAN2, TUBA1B, THY1, DKK3, TUBA1C, ZC3H12D, AK5, HUNK, DBF4B, AP1S3, AKAIN1, CPLX2, LY6H, CLTCL1, HS3ST2, NPTX1, NANP, TRDN, ZNF169, PIK3CD, NAPB, FFAR4, ZNF16, CHGB, PPP3CA, ZNF597, GPM6A, PARP16, CCK, FAM110D, KLRC3, SH3GL2, CAMK2B
Column: 41467_2024_47152_MOESM4_ESM.xlsx-Supplementary_Data_4-Unnamed_7

Genes (79): GPM6B, NINJ2, EFHD1, RTTN, SCD, CLDND1, MNS1, MAL, AIF1L, ADAMTS14, CRYAB, RAI14, HSPA6, DBNDD2, GRAMD2A, GFAP, CCDC160, SPP1, PAQR6, LAMP2, ZNF234, MYRF, CYP2S1, PLD1, SELENOP, PROM1, MTURN, PLP1, PRR16, MAP4K1, HSPA2, CNN2, ZMYM1, CA14, QDPR, CLDN11, MBP, PTGDS, RASGRP3, SEPTIN4, GJB1, SAMD9L, GPRC5B, SFRP5, CNP, UACA, FAM228A, RNASE1, SMIM5, MOSPD2, MOBP, PIP4K2A, OPALIN, PTMA, PLEKHB1, S100B, SPACDR, TMEM144, REEP4, SLC16A8, ERMN, MAG, SIRT4, MKRN3, HIPK2, SUN2, TTYH2, TF, GBP1, S1PR2, CARNS1, NDRG1, APOL3, TP53INP2, GALNT6, CDCA3, BCAS1, ZNF682, LOXL3
Column: 41467_2024_47152_MOESM4_ESM.xlsx-Supplementary_Data_4-Unnamed_8

Genes (64): LOXL3, LAMP2, SPP1, PLEKHB1, ERMN, TSPAN8, CLDN11, QDPR, ZSCAN2, SGK2, PDIA5, DBNDD2, GPM6B, MBNL3, PJVK, CNN2, HSPA2, MKRN3, KRABD1, SLC16A8, HSPA6, TMEM144, PLP1, ZNF234, GBP1, TIMP4, QKI, CDCA4, ZNF616, LPIN3, ZNF596, CD40, MOBP, MAG, CRYAB, CCDC160, BMP2, TMEM79, SCD, C5orf34, PIP4K2A, PROM1, GALNT12, MBP, PRIM2, CASP6, PTMA, FTH1, PTGDS, CNP, CDCA3, SCHIP1, FERMT1, CLDND1, DEF6, ADAMTS14, SLC16A11, SPACDR, TF, ATP8B1, ZMYM1, GPR183, SELENOP, FANCD2
Column: 41467_2024_47152_MOESM4_ESM.xlsx-Supplementary_Data_4-Unnamed_9

Paper: PMC11271244
